Paper: PMC3863896
Gene lists read by software from the paper's tables and supplementary files (Rummagene). Names were converted to human gene symbols, whatever the organism studied; row order is not kept.

Column: ncomms3873-s3.xlsx-Data_2-Unnamed_5
Caption: Supplementary Data 2Genome-wide amplification and deletion segments identified in 50 gingivo-bucccal oral squamous cell carcinoma patients
Genes (429): CPNE4, RASGRP3, TAF3, CNTN5, PIK3R6, PIGU, MACROD2, PTPRD, RBM47, HMGXB4, WDR17, GPC5, LIN9, UMODL1, DIP2B, FAM163A, IMMP2L, TENM2, VANGL1, UBE2I, P3H2, RETREG1, IFT52, NME7, NOS1AP, CREB3L1, SPEF2, RFX8, FSTL5, OR52N5, MCTP2, EYS, MIPOL1, XRN2, BTBD9, TIAM2, MGAM, MINPP1, CDH13, RSPH14, ACACA, PCBP3, RNF38, CES5A, SEC23A, PRKG1, PLPP4, CRPPA, LSG1, DMBT1, TAGAP, NELL1, CREB3L2, GALNT13, PDLIM3, MELK, PLCG2, FCGBP, COL26A1, NALCN, SV2B, USP9X, CAMKMT, ANO3, EXT1, MOB2, GALNTL6, SGIP1, ATP2B4, PGPEP1L, NRXN1, RFC3, PC, RBFOX1, CDK19, GRID2, PDSS2, CAB39L, ZNF207, CDKN2A, STYXL1, FOXP1, LCE3E, ZNF404, BMPR2, DPP10, TNS1, NBEAL1, SDK1, DLGAP2, SCAPER, ABI3BP, RTN4RL1, GRIK2, HACE1, SNTG1, SHISA6, FHIT, SYNM, CHODL, MAGT1, MAPK10, RASSF8, TMEFF2, RIMS1, TMEM192, ZNF282, BANP, ATG7, TAF5L, RNF144B, CNTNAP3B, HIPK1, CLSTN1, OR10J1, PREX1, SMYD3, CLIP2, DPP6, ZNF14, SFXN1, ANKRD55, PTPRM, TYW1B, CPNE8, TMEM187, DGKI, CSMD3, UQCC1, FBXL7, HLA-E, DLG1, BSG, SNRNP27, ITCH, PCDH9, BPTF, ADAM18, RBM11, FMN2, EXOC2, GNAI3, TLL1, RANBP2, EMID1, OR4C11, STAC, UPK3B, ZNF57, TBC1D5, TBCK, ADAMTSL3, COL25A1, MID1, SMAD1, KDM4C, RPH3AL, BCAT1, WWTR1, CNTNAP2, SORCS2, RCC1L, LMLN, ANO1, TMLHE, VHL, SLC35F3, C4BPA, GABRR1, ULK4, FGGY, PRAMEF12, WWOX, POLR1B, EYA1, PTPN11, BCR, SOX5, ZHX3, MEGF9, MTO1, PHYHD1, CCDC171, TEX28, MAPRE2, TPH2, PAX6, HLA-DQB1, MATN3, ANKRD33B, C10orf67, DCC, PRODH, SLC25A24, PDE11A, VSTM1, WDR47, PLA2G2C, HELLS, ZNF28, NCKAP5, PDSS1, CDH19, LARGE1, ZNF490, CDH10, MYO16, ADRA1A, RNLS, SLC38A9, TBL1X, TSHZ2, ADCK1, GABBR2, WSCD1, KPNA4, GRM8, PTPN12, LRP1B, ACSF3, PRPSAP1, PARD3, USP47, CCDC85C, NIPAL2, SDC2, MYO9A, ZFP64, MYH9, RFWD3, ANK3, KLHL5, PLSCR5, SHISA9, PADI4, PDPK1, RWDD4, VSX2, ZFPM1, CCSER1, CCNC, THSD4, DEUP1, CFAP57, MDGA2, BOK, CDH4, PCDH11X, UPF3B, DLC1, TCERG1L, PSPC1, KIAA0825, SESTD1, AKT3, CSTPP1, SCAP, NSUN6, TRIM22, ANKRD27, ABCC6, TPO, SIRPB1, XPO4, DOCK7, NDST4, TANC1, INTS7, RPGRIP1, STON2, CUX1, F7, RAB11FIP5, CYP3A7-CYP3A51P, GALNT10, PKHD1, PPP1R1C, HUNK, MYO5B, DLG5, HLA-C, NAALADL2, NUTM2D, MUC20, AUTS2, MTAP, KLHL24, WSB2, LATS2, LHPP, SGK1, LTBP1, CAMTA1, POM121C, MSH2, FNIP2, ZFP14, GUCY1A2, SNX3, MAP2K5, SLIT2, ATAD3B, NETO1, GRAMD1C, PTPRN2, COG4, KLRF1, ANKRD28, SANBR, LGI1, CDT1, ACOT11, RPS6KA2, HLA-DRB1, LIN54, CPM, DLG2, FKBP5, NDST3, CHST9, CNOT1, OR4C6, NHSL1, CDH23, MAP3K15, ADAMTS14, TDRD5, REV1, ARMS2, CSMD1, THOC2, HLA-DQA1, KCNIP1, SEMA3E, ERC1, GNPTAB, TP63, MAMDC2, FLI1, MEAK7, USP4, FRMD4B, VSTM4, GTF2IRD1, CCDC190, STK31, ODC1, RYR2, HEMGN, ATXN2, PCMT1, EXOC5, UNC5D, TYRP1, PDE4D, CDC73, TUBGCP2, CPNE2, KANK1, WNK1, AKAP13, SCN3A, DDX10, POU2AF2, APOBEC3A, DNAAF2, PRR5-ARHGAP8, CDKL1, MACROD1, ANKRD16, IPO11, ZBED3, CSRNP3, ACAP2, RABGAP1L, NRG3, MAN1A1, CRHR1, CCDC50, CWF19L2, TRIM62, TJP2, CASTOR2, RPTOR, COL24A1, VGLL4, CREB5, GHR, PLEKHA5, DNAJC24, CNTNAP4, NXN, TSBP1, NCOA7, SLC25A43, HSF2BP, BLTP1, SIGLEC14, ITPRID1, TMTC1, GABPB1, CDK13, GAREM1, PDZRN3, PDGFD, CYP2A6, CFHR3, HBS1L, TRPC4, FBXW10B, IREB2, GSDMD, GALNT15, CTDSPL, CDKAL1, ARHGAP10, PPP3CA, SALL3, SIRPA, NCOR2, PRORP, LRMDA, ANKRD30A, OR2L13, HEATR4, RASA2, KASH5, ESR1, CCT4

Column: ncomms3873-s2.xls-Data_1-Unnamed_69
Caption: Supplementary Data 1Complete list of single nucleotide variants and indels in 50 gingivo-buccal oral squamous cell carcinoma patients in mutation annotation format (MAF)
Genes (26): MECOM, TAF15, PAX3, RAF1, KMT2A, NUP98, BCL6, RET, EWSR1, TFE3, PDGFRB, TRD, USP6, ALK, PAX5, SRGAP3, ETV6, TRA, TRB, RARA, MALT1, BRAF, CREBBP, ETV4, PPARG, HMGA2
